Paper: PMC3914971
Source: Rummagene, which extracts columns of genes from supplementary tables. Genes are given as human symbols even where the study used another organism, and not in the table's order.

Column: pone.0088300.s004.xlsx-Sheet1-Associated_Gene_Symbol
Caption: of two kinds of NSCLC. The information of these 266 probes were given in **File S4**  The annotation of the 266 selected probes.(XLSX)  Click here for additional data file
Genes (169): A4GALT, AADAT, ABCA12, ACOX3, ACSL3, ADRA1A, ADRA2A, AKR1E2, ANGPT2, ANTXR1, AOPEP, APBB1IP, APOBEC3H, APOL2, ARAP2, ARHGAP10, ARHGEF18, ARL5B, ARRDC4, B3GAT2, BCL6, BPIFB1, CACNA2D3, CD69, CDH19, CDX4, CITED1, CNR1, CNTN4, COLEC12, CSMD1, CSMD3, CTNNA3, CTNNB1, CXCL12, DGKG, DIRAS3, DLG1, DNAAF6, EFEMP1, ELAVL1, EPHA4, ERN1, ESRRG, FAM110B, FCRL2, FHIT, FHL2, FN1, FOXG1, FZD8, GATA6, GNB1L, GPC5, GPC6, GPR158, HDHD5, HORMAD2, HS3ST4, HSPA8, IARS1, IFT27, IL1RAP, IL20RB, INPP4A, ISX, ITGA8, ITGA9, ITIH1, JAZF1, KBTBD12, KCNE4, KCNH8, KIAA1210, KIT, KLF6, KLHL3, KLRF1, LAMA3, LARGE1, LIF, LMCD1, LONRF3, LPP, LRFN5, LRRC15, LRTM1, LYZL1, MCM9, MCPH1, MED12L, MICAL3, MN1, MOBP, NAALADL2, NAP1L2, NAT1, NGDN, NLGN1, NOVA1, NR2F2, NRG3, NTS, NXNL2, PAK2, PAX3, PBDC1, PCDH7, PFKP, PHF8, PLA2G4A, PLPP3, PLSCR1, PLSCR2, PPP1R3B, PPP2R2B, PRDX4, PRKCQ, PRKX, PRSS55, PSD3, PTPN3, PURG, RAP1B, RBBP8, RBFOX2, RHOBTB1, RNF175, RPS28, RSU1, RTL4, SCAP, SCG2, SEMA5B, SFRP2, SGCZ, SH2D4B, SH3TC2, SLC20A2, SLC25A36, SLC25A53, SLC4A4, SLC6A20, SLIT3, SMARCAL1, SOX14, SOX2, SPAG16, SPRY2, SPTBN1, SSTR3, STK32B, SYN3, TBC1D1, TNIK, TP63, TRPC5, TSPAN5, TTC39C, UGGT1, USH2A, USP13, WDR37, WNT7B, WRN, XRCC5, ZFHX2, ZIC4, ZNF254
